Source: Rummagene, which extracts columns of genes from supplementary tables. Genes are given as human symbols even where the study used another organism, and not in the table's order.

Genes (19): EFNB1, COL6A3, RNF169, CLDN1, TMEM106C, IL17RB, WDR64, BMP6, ACSM6, OXR1, B4GALT1, ZNF444, NOL4, SLC20A2, SHARPIN, FRMD4A, ADAMTS15, GAN, ABCC4
Column: fped-08-00461.nxml--Gene
Caption: sequencing (WES) identified 21 rare variants as a candidate cause of schizencephaly and GDD (**Table 1**)  Summary of 21 rare variants as a candidate cause of schizencephaly and global developmental delay identified by trio-based exome sequencingEFNB1WDR64COL6A3CLDN1IL17RBBMP6OXR1SHARPINSLC20A2B4GALT1ACSM6FRMD4AADAMTS15RNF169TMEM106CABCC4GANNOL4ZNF444

Genes (13): OXR1, GAN, WDR64, COL6A3, B4GALT1, ABCC4, SHARPIN, EFNB1, CLDN1, RNF169, ADAMTS15, ACSM6, TMEM106C
Column: Table_1.docx-0-Supplementary_Table_S1_Results_of_predictive_in-silico_tools_on_missense_variants_identified_by_trio-based_exome_sequencing
Caption: was predicted to be “deleterious,” “damaging,” or “disease causing” by computational in silico prediction (**Supplementary Table 1**)  Results of predictive in-silico tools on missense variants identified by trio-based exome sequencing  Click here for additional data file

Paper: PMC7490291
